Gene lists read by software from the paper's tables and supplementary files (Rummagene). Names were converted to human gene symbols, whatever the organism studied; row order is not kept.

Genes (520): ABCB9 ABCD2 ABI3 ACSL3 ACSM3 ADAM19 ADAMTS1 ADAMTS15 ADAMTSL4 ADARB1 ADISSP ADRB2 ADRB3 AFF1 AGPAT4 AGT AHCY AHCYL1 AIFM2 AK2 ALAS1 ALCAM ALDH1A1 AMD1 AMPD3 ANGPTL2 ANGPTL4 ANGPTL7 ANKRD46 ANKS6 ANXA4 AP2A2 AP4B1 APBB2 APCDD1 APEX1 APOC3 APPBP2 AQP5 ARHGEF3 ARID5B ARL4A ARRDC3 ASPH ATG12 ATP1A2 AXL BACC1 BAIAP2 BBLN BCL6 BIRC2 BMPER BRPF1 BTG1 C10orf53 C11orf58 C12orf75 C19orf12 C1orf122 C20orf144 C2orf68 C6orf118 C6orf120 C8orf33 C9orf50 C9orf85 CA5B CAB39L CABLES1 CARD14 CAT CAVIN3 CBFB CBR3 CCDC85B CCL15 CCL23 CCL7 CCN1 CDC37L1 CDC42EP3 CDCA7L CDK4 CDK5RAP1 CDKN1A CDKN2C CDO1 CDON CEACAM1 CEACAM5 CEACAM6 CEACAM7 CEACAM8 CENPB CFAP68 CHAC1 CIMIP1 CISH CLEC2D CLIC1 CLMB CNNM2 COBLL1 COL4A1 COL6A3 COX10 CPEB2 CPM CPNE2 CSTPP1 CXCL5 CXCL6 CYB5B CYP1B1 CZIB DCLRE1B DCTN3 DCUN1D3 DDI2 DDIT4 DELE1 DGAT1 DHCR7 DHRS7 DIPK2A DIRAS2 DNAJB4 DOK1 DPEP1 DTX2 DUSP1 DUSP14 DUSP16 DUSP18 DUSP4 DUSP6 EBF1 ECRG4 EEF2K EHD3 EIF5A EIF6 ELOVL6 EMP1 ENC1 EOLA2 EPN2 ERG28 ERLIN1 ERRFI1 EXOC2 FABP5 FAM174C FBXL14 FBXO31 FBXW8 FDPS FFAR2 FGF10 FGFR1 FGFR2 FKBP5 FMO1 FMO3 FOSL2 FOXO1 FOXRED2 FST FZD2 FZR1 G0S2 GADD45A GADD45G GALE GAMT GARRE1 GBP2 GDPD1 GINS2 GLIS3 GLRX3 GLUD1 GLUD2 GLUL GPIHBP1 GPT2 H6PD HAS2 HDHD3 HEPH HERPUD1 HIF3A HIPK1 HK2 HMGCS1 HMOX1 HP HPR HSD17B7 HSPA2 HSPB1 HTRA2 IFI16 IFIT3 IFNGR1 IGFALS IL6R INHBB INSIG2 INSL6 INTS3 IPCEF1 IRX3 ITGA11 ITPRID2 IVNS1ABP KIAA0040 KIAA1143 KITLG KLF13 KLF2 KLF9 KYAT1 LASP1 LEF1 LGALS4 LHFPL2 LIMK1 LIMK2 LIMS2 LOX LPIN1 LPXN LRRC17 LXN LZTS2 MAP3K6 MAPK8IP1 MARCKS MARVELD1 MBD1 MC2R MC5R MCC MCL1 MCM10 MED28 MERTK METTL26 MFHAS1 MKX MLLT11 MMP11 MOCS1 MRAP MRAS MRPL12 MRTO4 MT1E MT1F MT1G MTHFD2 MTMR14 MVD MVK MXD4 MYLK MYO1B NAT8 NAV1 NBL1 NDN NDRG1 NEDD9 NEK9 NET1 NFATC4 NFIL3 NFIX NFKBIA NFKBIZ NIPSNAP1 NNMT NOS3 NPM3 NRAP NRN1 NT5M NUDT4 NUDT7 OSBPL11 OSBPL1A OSTM1 PAK4 PAPPA PARD6G PDGFRA PDGFRB PDK4 PELI1 PEMT PER1 PER2 PGCKA1 PGRMC2 PHAF1 PHTF1 PIK3CB PIK3R1 PKD2L1 PKP2 PKP4 PLA2G12A PLD1 PLEKHF1 PLEKHG5 PMVK POLE4 POLN PORCN PPA1 PPAN PPAN-P2RY11 PPARGC1A PPIF PPIL6 PPP1R2 PPP1R3C PRELP PRICKLE1 PRLR PRMT1 PRODH PRORP PRPS1 PSG1 PSG11 PSG2 PSG3 PSG4 PSG5 PSG6 PSG7 PSG8 PSG9 PSMB10 PTEN PTGDS PTGES PYHIN1 QRSL1 RAB32 RAB3A RABGEF1 RAD50 RAD51C RAMP2 RANBP9 RASA3 RASL12 RBMS2 REEP3 REX1BD RFC1 RGS2 RGS3 RHOB RHOJ RHOU RILPL2 RIN2 RIN3 RNASE2 RNASE3 RNF103 RNF185 RORA RPIA RPRML S100A10 S100A8 SANBR SAV1 SCARA3 SCARA5 SCD SCNN1A SDC4 SERPINA3 SERTAD4 SESN1 SET SETDB2 SFRP2 SGK1 SGPL1 SHLD1 SHROOM1 SIDT2 SLC19A2 SLC22A5 SLC25A1 SLC25A10 SLC25A33 SLC29A3 SLC35B4 SLC35E4 SLC39A14 SLC3A2 SLC40A1 SLC45A3 SLC46A3 SLC7A5 SLC8A1 SLCO3A1 SLIT2 SMAD1 SMAD3 SMARCA1 SMARCD2 SNRK SNRPA SNRPC SNTA1 SNX10 SNX24 SOCS2 SPATA31G1 SPATA46 SPHK1 SPMIP5 SPMIP6 SPON2 SPSB1 ST3GAL1 ST3GAL6 STARD4 STBD1 STC1 STEAP2 STIM1 STIP1 STK39 STPG4 SUCNR1 SULT1A1 SULT1A2 SULT1A4 SYN2 SYNPO TACC1 TAMALIN TAP2 TAX1BP1 TBC1D13 TBL1XR1 TCIM TCN2 TEAD4 TES TG TGFB2 TGFBI TGFBR2 TGM2 THBD THUMPD1 TLE1 TLE3 TMEM120A TMEM53 TMIE TMTC4 TNFAIP3 TNFRSF1A TNFRSF25 TOB2 TP53INP1 TRAFD1 TRAPPC2 TRIM26 TRIM29 TRIT1 TRPC1 TSC22D3 TSPAN12 TTC7A TUBB2B TXNIP UBE2A UBE2G2 UBFD1 UNC119 UQCC6 USP2 USP54 VASN VCAM1 VDR VEGFC VGLL4 VIRMA VLDLR WASF1 WASF2 WDR6 WIPI1 WNK4 WNT5A XDH ZBTB16 ZC3H11D ZEB2 ZFAND3 ZFP36 ZHX3 ZMIZ1 ZNF467 ZXDC
Column: Table2.XLSX-ArcherSupplementalDataFile2_rev-Gene_Symbols
Caption: Click here for additional data file

Genes (83): ANXA1 ARC ATF4 BAG1 BDP1 CDKN1A CDKN2C CEBPA CEBPB CREB1 CREB3 CREB5 CREBBP CYP11A1 CYP11B1 CYP17A1 CYP21A2 DUSP1 EP300 ESR1 FKBP4 FOS GRIP1 GTF2A1 GTF2E1 GTF2E2 GTF2F1 GTF2H1 HDAC1 HSD11B1 HSD11B2 HSD3B2 HSP90AA1 HSPA1A IRF1 JUN KAT2B MAPK1 MAPK11 MAPK3 MAPK8 NCOA1 NCOA2 NCOA3 NCOR1 NF1 NFKB1 NFKB2 NFKBIA NR3C1 NRIP1 PER2 POLR2A POLR2B POLR2C POLR2D POLR2E POLR2F POLR2G POLR2H POLR2I POLR2J POLR2K POLR2L POU2F1 POU2F2 PTGES3 RELA RETN SERPINA6 SERPINE1 SIN3A SMAD3 SMAD4 SMARCA4 STAT5A STAT5B SUMO1 TBP THRAP3 TP53 UBC UBE2I
Column: Table1.XLSX-ArcherSupplementalDataFile1_rev-Gene_Symbols
Caption: Click here for additional data file

Paper: PMC9428761
